Paper: PMC9917344
Gene lists read by software from the paper's tables and supplementary files (Rummagene). Names were converted to human gene symbols, whatever the organism studied; row order is not kept.

Column: ijms-24-02160.nxml--IC
Caption: = 28, 41.2%, and TIM 3 was least frequently present (n = 11, 16.2%). **Table 3**  Presence of the ICs in all patients, the subgroup of survivors and subgroup of non-survivorsTIM3IDOB7H4LAG3VISTAPD-L1Any IC
Genes (6): HAVCR2, VSIR, VTCN1, CD274, IDO1, LAG3
